Paper: PMC12575060
Source: Rummagene, which extracts columns of genes from supplementary tables. Genes are given as human symbols even where the study used another organism, and not in the table's order.

Column: JEV2-14-e70188-s014.xlsx-Sheet1-Gene_Symbol
Genes (374): ARHGAP23 NRDE2 MINPP1 AZGP1 PRDM6 MROH2A HERC5 KDM6B LTN1 C17orf114 SACK1E RND3 PPFIA3 ARG1 TLK1 PATZ1 LGALS13 BPIFB6 REXO1 FILIP1L CUL1 CHRNA5 VPS13B CRYBG3 ARSH FAT3 SMCO2 STOX2 RBM15 TXNL1 NUGGC ALDOA DHX58 SHH MYO18B TUBB PSMC6 KMT2A PDE4DIP COL27A1 TANK DHX32 HTT SERPINB6 C3 CALML5 NAA16 BOD1L1 SLC23A2 ANXA2 LRRC4 HIVEP2 GLI3 SCRT1 BUB1 LRRC49 TEKTL1 PCDH17 SH2B2 TRIM16 SKIC3 TNK2 RYR3 ATP12A XPO7 DNAH2 TRIM50 ANXA5 SETX MON2 SRP14 MYH9 REV3L CORO7 COL5A2 LMOD2 ITGB1 ASAH2 FAM47A ARSA KLF7 TNPO1 NRAP KCNQ3 C19orf81 ULK3 PRSS1 OPHN1 EHD1 FLG MAP6 MYH16 SYTL2 C6orf132 A2M MYBPC3 AMBRA1 DPP3 BRIP1 SYNE2 LDHA POTEE SLC2A1 MRPS31 MLH3 ABCF2 PKM CEP63 LRP1 HNRNPA2B1 DDR1 PRAMEF17 CASP14 DSP SLC4A2 SYMPK EFTUD2 HELZ MBL2 LPA TNRC6A CHD6 GLRB ADAM12 GHRH S100A9 RPS7 YWHAZ HSPA8 RAD54L2 UBN1 ECM1 LATS2 ANKK1 FLG2 PEX5L PIP4K2C PICALM PRR12 ENO1 DNAH1 ACTC1 KIAA1755 CSTA DLG1 ANGEL2 TLE4 PDCD6 AUTS2 WNT2B TUBA1B ZNF835 TUBB4B STK11IP DSCC1 OTOL1 PDE4B EEF1A1 MYO3B CHD4 FREY1 TTC28 COL28A1 SPECC1 ANO1 TXNRD1 TRAK1 IQGAP2 DAXX CHLSN HASPIN GLRA2 IGDCC3 HACE1 PEPD FERRY3 CAV1 PSMD1 PRRC2A UPF3A SMYD1 DSC1 ABL1 ENO3 HERC2 GAPDH TRIM7 ZNF622 EEF2 RNF213 KIF17 PLEKHG5 UBR2 DSG1 HAL NIT1 VLDLR ZGRF1 ENO2 SET TAGLN2 CUL9 TTN TXN TRMT5 FGG AKNA GOPC ZNF197 VPS13D TNFRSF10A BLTP1 NEB PPP4R3A PP2D1 DCHS1 HSP90AA1 DNAH5 RABGAP1 TMTC3 SERPINB7 RAB7A LCA5L AHNAK2 CFAP221 REV1 SF3A3 AHNAK DCD RASAL3 PGLYRP4 NLE1 AVIL FLT3 EVA1A LRSAM1 MTOR THEMIS PUF60 OSBPL2 MED10 APC ARL4A MUC16 SYNE1 RILPL2 IRS4 LIG4 RFX3 GPATCH2L ACTB FRMD4B ITGA1 PTGFRN BRCA2 DDX52 RTCB CKAP2 PITRM1 DTNB FOXO1 ITGAM MYH13 DIP2C ANKRD30A SZT2 ST6GAL2 FMN2 FZD8 ADGRG4 BBX GUCY2D SOD1 APOA1 CSAD TMOD1 RREB1 H2AZ1 ATXN3L ASNSD1 PRKRA SLC7A14 TGM1 NHSL1 HRNR UVRAG PDE4A OLFML2A MYO5A PIK3R2 B3GALT5 BMAL2 PHB1 ALPL ZNF318 C6orf15 HSP90AB1 FAM186A ECE1 PRAME PPIA FAT4 C16orf96 TRANK1 FAM120C MGA ZZEF1 SDR42E1 LNPEP DGKI LONP2 MYCBP2 PGR WDR37 BTBD7 YIF1B TIAM1 DNM1 ZNF45 VIM DNAH3 SCN9A S100A7 VGF NEK2 PCLO FLNA SATL1 CCDC59 PEX14 DOCK1 PABPC4 ATPAF1 DNAH6 MYLK HNRNPU GNAI2 ATF7IP2 NBEA TGM3 GPR179 FSIP2 MVP RALY ABCD2 AKAP9 CRTC2 NR2E1 PDE8A WDR54 PPIB MOS PCED1B JUP PFN1 P2RY14 GNL2 PSAP ANKRD62 CAPN3 BCORL1 ZNF503 TNRC6B LIPE KLHL10 ITIH1 SHPRH CFAP206 FHIP1B ANXA1 CFI TRIR TTC39B COL22A1

Column: JEV2-14-e70188-s014.xlsx-Sheet2-Ensembl_Gene_ID
Genes (1713): ATIC JAM2 EIF4E COLGALT1 NME2 AFG2B NUP43 PPIB CAND2 RAB8B NFIB MAP2K2 PAPSS1 CACNA2D1 HSP90AB1 COPB1 ADSL RRAGD COX7A2 BCAP31 CHI3L1 MSN G3BP2 ARPC1B YWHAH AK3 SNRPE RAB21 OAS3 PRKDC COPS5 RAB13 KARS1 EIF4A2 NBEA GOLGA7 STRAP AFM SERPINA7 PRKCI ACTA1 SOD1 PCNA HK1 SACS RAP2B CSNK1A1 SNRPA1 ARPC1A SRPX SCYL1 NAPA MPST NAE1 IGF2BP2 GNG4 NCAPH CPVL VBP1 CDC42BPB MTREX MCM7 CTSD DHX29 MTHFD1 TTYH3 SNRNP200 SMARCA4 FAM120C ATP2A2 EPB41L5 SLFN11 LRBA NT5C GALK1 RBM39 SMARCD3 MYH10 BZW1 NIBAN2 PSMC3 WASF2 STX12 GMPS RPSA PSMD14 DCLK2 ALDOC RPLP1 RPS27 PRKRA AKR1A1 EZR SULF2 DSP ARFIP1 STAM PCBP2 CBX5 ENO3 RALY NANS MRC2 SRI DPYSL4 SMC1A EPB41L3 SEC24B SBF1 GAPDH PNKP ATP5F1B CPSF7 MAPRE1 PGRMC1 LAMC1 MTPN GANAB SARS1 UHRF1 IDI1 TBC1D8B PLS3 PEF1 OSBPL3 CAP2 TKT UBE2O RAB5C FKBP4 PHPT1 PRKAR1A HNRNPK PSMA1 THY1 SNTB1 DHX30 POR EXOSC2 SF3B1 ASAP2 H2BC12 EXOC6B TUBGCP3 G3BP1 ABCF3 PTAR1 GFPT1 EPRS1 ACAT1 MAP1S WDR12 FLNA CKAP5 ALDH1L1 ITGB8 SSB ARHGAP12 MAP2 UFL1 ARPC3 EPHX1 LRRC47 CUL3 LGALS1 EXOC5 P4HA1 TMED2 SNRNP70 DDX46 HDAC6 TUBB6 HNRNPUL2 ADSS2 TSG101 HSDL2 CBX3 SF3B2 PRPS2 RAB18 SRGAP2 FUCA2 SNX5 CDK5RAP3 FNTA UROD GC PSMB2 LAMTOR1 MTTP STXBP3 SMARCC2 PTPRZ1 SKP1 TRIM25 IMPA1 NOTCH1 TSR1 BCAN FREM2 HNRNPD NIPSNAP2 PREX1 DNPEP GMFB NPEPPS PBXIP1 EXOC1 TPI1 PRPSAP1 GNA13 GNB5 SORL1 BROX TIAL1 PPP4C EIF4A1 CTNND1 DDX23 PRKAG1 EML4 CTSC EHD4 USP47 AKR1B1 RPTOR DDX39A NRBP1 ELOB PSMC5 AIMP1 SCFD1 PCMT1 WDR41 UBE2L3 BUB3 RPS14 RAP1A ITGA3 HPX ANGPTL1 PAFAH1B3 CD47 USP10 COMMD3 CSDE1 LNPK ABI1 TGM3 COG8 ACOT13 VPS16 THRAP3 MSH2 SLK CPSF2 QKI A2M PLCG1 UAP1L1 CCT5 PCYOX1 DHFR TMX1 CTNNA2 SAR1B TUBA1B LLGL1 SEPTIN11 HSP90AA1 UEVLD UBA1 PXDN CALU GPX1 TXNL1 DSTN SPIRE1 PPME1 IMPDH2 GPC1 GLIPR2 FEN1 CCT6A PGD POTEE HP ALDH7A1 KCTD12 RANGAP1 ORM1 FBLN2 PIP4K2C IPO9 RTN3 MPG SAE1 EIF4G2 ETFB IGF2R KDM3B TSLIG3A EIF3D DLG1 SNX8 PSMD10 YWHAB NIBAN1 RPL3 GSTP1 TUBB3 CSTB RUVBL1 USP39 CD63 PSMB1 MYL6 MYEF2 PTBP1 SNX4 DCTN1 DBN1 RPL4 PPP1CC RAB4A KYAT1 CCDC80 RBM25 FBXL18 PFKM ITIH4 CDK6 CCT7 RPA3 RPS27A PCDH7 ACOT7 TBCD HSP90B1 CAB39 TRIM28 HGS GMPPB ASCC2 RAB6D SEPTIN7 SRSF11 PCID2 ADA NRP2 PGM1 FN1 RPL10 PSMD7 DKC1 CFL2 TUBB2B GRWD1 DBI TLN1 RDX ADGRE5 CCM2 PTK2B CPSF6 SPATS2L TALDO1 DNAAF5 RPL8 NPM1 ATP2B1 TMED10 EIF3E SNX6 SNU13 RNF213 PSMB4 USP9X MYH9 CTNNA1 PRKACB STX6 SLC6A1 SYMPK AHCYL1 MTAP SCAMP1 PLCB3 GNE SLC44A1 DHX57 RNPEP LCMT1 OXCT1 RARS1 DNMT1 RPL9 XPNPEP1 COPS4 EIF3H DNAH2 RAP2A LAMP1 CAB39L AGL NAMPT AHSA1 CRMP1 CTPS2 CDK11B PLEC GSK3A WASHC4 ESD RPS27L DDX6 EPB41L2 UBA6 SARM1 HUWE1 PSMC2 KPNB1 RPA1 TEX10 ILF3 LIPA TRIM9 CRIP2 RP2 ATL3 OGA COPB2 ADRM1 RANBP1 PSMA2 EEF1A1 PAFAH1B1 SLIT2 TRIP13 ADH5 PCDHGC3 ITGB1 GBP1 MAPK10 RHEB BDH2 MAPK14 DCLK1 MAPRE3 CPSF3 PRDX2 APOA2 SLIT1 EIF2S3 RAB6A IQGAP1 ANXA4 ANK2 LRG1 S100B STX4 RPL24 NPC1 PLTP QDPR IFT25 CKB TUBGCP2 SRR CD82 GRB10 PLAA CCT4 PSMD1 ARCN1 SAFB CAD RAB9B SERPINB12 SNX27 MEMO1 WASHC5 NHLRC2 RPL31 RPS6 HNRNPDL PHYHIPL GOLPH3 RRM1 ATP6V1D SLC6A8 EEF2 SNX17 VPS51 UBA3 ABI2 PYGB MXRA7 COPS3 ADK DCAF8 CSE1L RRP12 RB1 HDAC2 ADAMTS3 SF3A1 SF3A2 UNC45A GDI1 ETF1 NELFCD DARS1 SRSF10 HNRNPA2B1 AHCY RBBP7 SH3GLB1 ATP1B3 DNAAF10 LSM4 RANBP6 DCD SOS1 RPS3 ATP5PO CNOT1 SPTBN4 PTK7 AP3M1 GAP43 ELAVL1 SKIC8 EIF5B UBR4 AP2S1 SV2A KIF5A PIK3R4 SLC39A6 ANXA6 PDS5A ATP6V1H VAT1 GORASP2 PRDX1 ARHGAP1 IGF2BP3 PTPRE MMS19 CD44 CFL1 NT5E LGALS3BP DPH5 CHST12 SAR1A RTCA NME1 GSK3B CSPG4 PSMA3 SSRP1 PGK2 FUBP3 NCAM1 GMPPA NUP93 ABCE1 ARF6 F3 EIF3L CPNE3 RPS24 SAP18 SUPT16H CELSR2 PPP2R5D EIF5 PAPOLA NAXE RABL6 RAB2A LYPLA1 PPIA DCK UBE2N CDK1 MTA2 SMARCE1 SF3A3 METAP2 GNAI3 MAPK1 MARCKSL1 PRPF40A TIPRL SLC1A5 SORT1 A1BG AIDA DNAJA2 ITGB5 SEH1L DIAPH1 HNRNPAB LAP3 AASDHPPT GPC6 TNPO3 PEBP1 MTA1 DIP2B IFIT5 CLTA BRIX1 LMAN2 CORO1B GGH ELMO2 CADM4 IFI16 LFNG CSTA PPP1CA HNRNPF AP2A1 QARS1 LGALSL RPN1 CLIC4 SND1 ATP5F1A PPA1 COPE RPLP2 ALDOA RRM2B PPP3R1 THOC6 YES1 BLMH TCP1 RPL36 PSMA4 TNIK CAPNS1 EXOC8 STMN1 CELF2 USP24 ITGA6 CARHSP1 NTPCR CHD2 PRMT5 NUTF2 ITGAV RAB4B PHKB ARPC5L SEMA3E MGLL PSMD12 SBDS RPAP1 SIPA1L2 WDR26 KPNA3 ITPA ATP1A1 CAND1 AP3S1 PAFAH1B2 ITGA7 GTF2I EIF2S1 RPL36A VPS35L HLA-C PMVK PIP PDCD6IP CLASP1 WDR82 JUP SFPQ MBD3 CPNE2 UPF1 XPO1 DIP2C HNRNPU ANGPTL2 RECQL EIF3M SRP68 EXOC7 LGALS3 DOCK4 SF3B3 NRAS TSPAN7 TWF1 DNM1L YWHAG INTS7 EIF3B VPS4B HBB RCOR3 CLUH ABAT NUDT1 PSMD4 SMCHD1 PFDN2 TRIP12 PHKA1 HSPH1 PTPN12 HMGCS1 RTRAF DSC1 PACS1 RFC4 GTPBP4 POLR2B STAM2 IGSF8 CMBL RFC5 TRRAP RALB CALR PHIP DDX20 SNX3 DDX21 TBK1 SERPING1 TSLIG3B RAB6B RPL15 RAP1B RAB11B LMNB1 GNAQ PDIA3 KPNA1 GNG12 APMAP COMMD9 DDX1 RTL8C KDM1A RPS19 FGF2 EXOC4 AP2A2 SLC1A4 GNAI2 APOE ALDH9A1 PLPBP CALM1 NUDT21 ADAR PSMD8 P4HB HSPB1 SMARCA5 LANCL1 HAT1 PSME3 SEMA3A PGLYRP2 DDX18 DRG1 HRNR SLC12A2 MCTS1 RPS7 LAMB2 RAB3GAP1 LSM7 S100A9 PFN1 THYN1 RPL26 XPOT LARS1 RALA PTPRA TTC38 NLGN4X CD81 SPTAN1 STK24 TYMS SKIC3 PPP5C SLC2A1 ADGRL3 ACTR1A NCAPG CSK SH3BP4 ATP1A3 VIM CPB2 NAGK DPYSL5 MVB12B SYNCRIP NCKAP1 CORO1C ACTL6A SH3GL1 SRSF4 MCM2 CCNY HNRNPH3 RPL32 CNP PGK1 ZNF512 DPYSL2 DOCK7 RBMX ACADVL VPS26B NGEF RPS13 CUL4A CPNE1 SMC3 DRG2 PSMD5 GNB1 DHRS7 STK3 PPAT PDXK H2AC21 NUP155 EGFR RPL23 LSAMP H2AZ1 DHX36 RPL27 ARHGEF6 NAP1L1 NDRG2 FN3K NELFB RHOB MLH1 XPO4 MYD88 CBR1 CA14 RPS4X CAP1 RPRD1B DHX9 NLGN3 RPL17 APOC3 SEPTIN2 FKBP3 TNPO2 KLC2 MACF1 EPM2AIP1 FANCI PARK7 GBA1 SETD3 NAT10 MARS1 CRYL1 NIT1 HMGB1 ACLY NOP2 MYL11 S100A11 PBDC1 RPL14 FARSB TUBB4B AP3D1 PKM G6PD RPL21 MAGED1 GRIK3 RPL18A ARPC4 RPA2 FARP1 CARMIL1 RTN4 NIT2 UCHL1 CNOT7 PLOD1 ATP6V1B2 TRA2B FIBIN RPL22 STK39 CHST14 ANXA1 ANXA5 HLA-A MAT2B UBE2L6 PDS5B HNRNPA1 ADGRG1 GDI2 APRT NUDT16L1 MYBBP1A ATG3 GTPBP1 CDC42BPA RPL34 LIG3 PSPC1 FRYL LMNA DYNC1H1 ARHGAP35 SUGP2 AP2M1 ATAD2 SBF2 MDH1 FBXO21 SCRN1 ERGIC1 KIF5B EIF4H PARP1 GLUL AP1M1 NUCLEOLIN CLTC AP2B1 HSPA4L PPA2 VTA1 NCBP2 PAICS PIPOX ARPC2 OXSR1 PRDX4 UBASH3B AGRN COPA U2AF2 NONO TWF2 FN3KRP PRCP XRN2 FBLN7 THUMPD3 DOP1B CTBP2 HNRNPC PLXNB2 EIF2A HSPA4 EFL1 TTLL12 SPC24 STAG2 ANKMY2 UBR5 RAB1B HNRNPA3 NOP58 PDIA4 CHID1 BASP1 MATR3 MYO5A SART3 MRI1 BSG MARK1 ATP1B1 ACTBL2 VPS29 RHOC PTGFRN PRDX5 ROCK2 CRNKL1 LDLR CCT3 ATP6V1C1 PRPF19 ZC3HAV1 WDR18 NUDCD1 INPP4A DIPK2A HTT PRDX3 PTPA PACSIN2 PSMD2 DNM3 MAPRE2 FERMT2 CYRIA PCBP1 RAB8A COASY SMU1 MICAL1 NRP1 GRHPR EIF2B2 KHSRP PYGM ACTB SLC3A2 LRP8 NARS1 FSCN1 DDX3X CAPN2 SLC2A3 GPC4 AARS1 LYPLA2 FABP7 TNC RSL1D1 CASP14 TPM3 RCC1 PDCD6 FAS SUPT5H EPHA2 PODXL FXR1 H1-3 POGZ PPP2R5A RPL7 NSUN2 ARMC8 PRKAR2A ULK3 TRIO RUVBL2 USP7 SMS RPL19 CDKN2AIP SNRPD3 DPYSL3 NMT2 GLO1 RPL13A FASN PSMA6 GSTM1 CASK ARHGEF2 ENAH CYB5R3 PSMD3 CAPZA2 EIF2AK2 IPO11 MON2 NUMA1 SLC39A10 IPO7 PSMD6 ACTR3 EIF4G1 CUL5 GLB1 PFKP YWHAQ SRRT SLC6A11 POLD1 GCN1 DYNC1LI1 DOCK1 NOL9 TMSB10 KIF2A ARHGDIA FTH1 TMED9 GNA11 EPHA4 ALDH16A1 MSI2 NES LSS VCP RAP2C M6PR PHGDH TOP1 PCDH10 NAA10 ACTR2 COPS7B LDHB POLR2E ATP2B3 STIP1 EIF3J RPL5 PABPC4 RGS6 HSPA5 EFTUD2 RPL11 RRAGA EDC4 PRPF4 PSMD13 SSR1 MCAM VAV2 SNRPD1 SMARCD1 DHX15 UBE2G2 SRM YARS1 CAPZA1 PKP1 NQO1 BCAM FHL1 ERH DDX19B GNG2 UBE2M RPL28 IDE MAP1A TARDBP PRMT1 EIF4E2 SRSF3 LSM12 CUL2 DCX EHD1 IQGAP2 SEC24C PPP1CB SNRPD2 LIN7A SEPTIN5 CYRIB PIKFYVE GNB2 RPS26 DCPH1 CAPZB MAP2K4 GLUD1 AKR1C3 SERPINA1 MAPK3 RPL10A SEC31A ARHGEF7 ASCC3 MCM5 CHD4 CORO1A ALB PSPH BMP1 PTGES3 NXF1 RIC8A GPM6A STXBP1 NPTN KPNA6 SNX1 TOP2A ARL2 GALE FKBP5 VLDLR PPP1R7 ANXA7 VAPA NUDT5 GSTM2 PLOD2 KPNA2 CHST11 HPR RPLP0 ACAT2 TAOK1 LAMA5 DDAH1 CLU ABRAXAS2 BTAF1 RPS16 DOCK5 PSMC1 SRP54 EXOC3 HNRNPM TARS1 COMMD2 ARF5 STAT2 WDR1 ENDOD1 TOP1MT TUBG1 PTPN11 OGT VPS45 RAB5B RO60 LAMP2 ATXN10 GSPT1 TXNIP PSMC6 NMT1 CAPN1 ELP3 RUFY3 WDFY1 GFAP SNX2 HLA-B ATP6V1A CFAP20 XRCC6 DCAF7 RAB11A PRPF6 SCARB2 CCNK HBS1L HPRT1 TNPO1 HNRNPLL DDX17 DYNC1LI2 DSG1 YBX1 INTS5 RPL30 MTMR1 DNAJB1 PPP2R5E VPS37C HSPA8 SRPK2 HTRA1 IVNS1ABP ASNS PABPC1 CTBP1 AKR7A2 LYPLAL1 RPL13 OLA1 MYO1B PPP2CB PRP4K ATG7 AP1B1 NR2C2AP PABPN1 COPG2 TSPAN14 ARL8A GNAI1 PSMA5 CTR9 PRKAR2B DCTN2 DNM2 SCCPDH GPS1 AQR RAN RTCB ASAP1 TXN UGDH PPP2CA BRK1 ILF2 CBR3 SMC2 SLC4A4 H1-10 CTNNB1 ACTR10 FETUB DCXR SENP3 SRSF1 SRP14 FMNL2 REV3L EIF1 PWP2 CD276 NT5C2 ANKFY1 EGLN1 GNB4 TUBB2A SEC23B BZW2 SRP72 SEPTIN9 EIF3F L3HYPDH DDX50 BCAT1 BLVRA DDX5 RPL29 COG1 TLN2 HSD17B4 PTPRF MACROH2A1 PSMA7 MARCKS IARS2 PDIA6 KIF21A EEF1E1 SERPINH1 INPPL1 MAT2A PPIH NOP56 LSM6 CSPG5 ACO2 DNPH1 AZGP1 NCAM2 CALCRL FABP5 ARL6IP5 TUBA1A EIF3C FLG2 VPS25 ADAM10 PRPSAP2 IRF2BPL PPP2R2D CDC42 ELP1 ETFA GBE1 CD151 U2AF1 FDPS RFTN2 RPS15A EXOSC4 UFC1 COPS8 HIP1 ARF3 IPO5 IDH2 RPL12 ARF4 CDH2 SMARCA1 TPM4 TBCB RPS11 MVP TUBB4A STRN DNAJB11 XPO5 ATP2B4 RPP30 DYNLT1 HEXB YWHAZ WASL PYGL STAT3 TF FAT3 STX8 NDUFV1 RACK1 RAB2B PMM2 IAH1 TAGLN2 U2SURP PA2G4 RAB10 EXOSC6 TMSB4X PBRM1 AMPD2 MFGE8 OTUB1 TRA2A RHOA SDCBP NCAN MAGOHB PON2 RAB35 SF3B6 SEC13 HNRNPUL1 ATP6V0D1 PCYT2 CRYZ RPS20 ABHD10 CTPS1 EXOC2 RAB9A BAZ1B GET4 ME2 SH3PXD2B PRKCA CUL4B GDF15 RAB3GAP2 DCAF1 DBNL KYAT3 ATG9A CDK2 PSMG1 VPS50 SERPINE2 HP1BP3 RRP9 EIF1AY SUB1 LPL RFTN1 CMAS KHDRBS1 KLC1 ROCK1 SLC1A3 NCBP1 RAC1 EIF2S2 ENO1 BCHE MVD ATP6V1E1 FNTB SEC24A TENM2 TIGAR TXNRD1 TBCE PRKAA1 KNG1 MAP2K1 DNAJC13 EIF2B1 SRSF7 ECPAS CRISPLD1 EIF2B4 LRRC40 STAT1 SGTA AK1 DPP6 SEC23A DNAJA1 GNAO1 PPP2R1A ARL3 DCPS VPS35 HINT1 DIS3 RAP1GDS1 RAB7A DTYMK CCDC22 CYFIP2 LUC7L2 SYNJ1 RNF20 MCM4 NUBP2 RTN1 IDH1 YKT6 ALCAM DLGAP4 AP1G1 NCSTN DECR1 PFN2 FLOT2 RPL27A RPS23 PLXNA4 UBE3C HIP1R UBE4A THOC5 LRP1 ENO2 USO1 CAMK2D MTR RPL38 CIAO2B PGRMC2 RPS10 GNAS SEC22B H2AX CCDC93 HDAC1 RPL6 DHX38 ORM2 BCCIP HNRNPH2 RPL18 TPP2 HSPA9 NPLOC4 CD99L2 GSTM3 RAB14 GNL3 EIF3A USP14 XPO7 S100A6 PPP3CA GET3 THOC2 GNG7 ATP1A2 DGKZ COPS6 DNM1 GTF3C4 EEF1G CORO2B AP3B1 AMBP CCT2 RPS8 AHSG BLVRB TKFC SRSF9 BTBD17 PRDX6 SNRNP40 FTL PREP ACP1 RHOG SHMT2 MAP1B GARS1 VAC14 FYN H1-5 PPIL1 EPHB3 COMMD1 UMPS MCM6 RBM4 OSBPL6 PPP2R2A AIMP2 CD9 MMP14 DERA SAT2 PPID CMPK1 VAMP2 DOCK10 GPX4 NAA15 MED4 NCALD PSMD11 PGM3 DEK PGAM1 SEPTIN10 SEPTIN8 GYS1 EPHB2 GSTO1 MARK2 THBS4 MDH2 RAB1A MTOR COPS2 RAB5A ST13 IST1 ABCF2 FAM120A RBBP4 USP5 GYG1 PGLS GIT1 XRCC5 ACTN1 CS PFAS LASP1 UAP1 NF1 ARVCF MTX2 PTPN23 LRRC4B WNK1 HADH TFRC UBA2 RAB43 PES1 SYT11 COPG1 PSAT1 NCAPD2 DDB1 WDR77 MSH6 HCFC1 PRPS1 GLRX3 MCM3 PFKL MEAK7 DPP9 CCAR2 MAP4K4 TOP2B HNRNPA0 HMGB2 HSPD1 RPS5 TRMT112 EIF3I SAMD9L MYO9B FARSA GPI CNDP2 CUL1 BYSL PEA15 ILKAP RPL35A LRRC59 ACO1 TMED4 SMC4 ARPC5 NECTIN2 CACYBP DCTN4 EHD2 GPRC5B

Column: JEV2-14-e70188-s014.xlsx-Sheet2-Gene_Symbol
Genes (1813): MCM3 ACTL6A BCAM RSL1D1 HSP90B1 IPO7 EEF1B2 RAB5C TMSB4X KPNA3 CPSF7 HYOU1 COG1 GNAQ GNAO1 CNOT7 SEC24A HNRNPH2 RCC1 EIF3E SAE1 PSMD2 SRP14 PCMT1 RPL27A NIPSNAP2 WDR12 SRGAP2 CCT3 MAP4K4 FBLN7 MCM5 RPL7A QKI SLC6A8 WDR82 MAPK1 FDPS NUP43 XPO1 TRIM25 PMVK SBF1 SRPK2 CUL4B PSMG1 RAP2C SEPTIN11 NMT2 LRG1 BYSL GSPT1 TRIM28 AIMP1 ATG7 TBCB ATP1A1 EIF5B CD44 LSM6 DIAPH1 MCAM EIF4A3 NOP9 GRIK3 PRKCI SEMA3A APEX1 SLC2A1 DCX ARPC5 DEK APOC3 DBI U2AF1 TBCE GBA1 S100A11 ITGA7 ANKFY1 CTBP1 RPL18A ELP3 DOCK5 EIF2B2 RNF20 IFT25 GRB10 AP2A1 TNPO3 DCPH1 GFUS PSMD12 HPR YBX1 STAT3 ADAMTS3 RPS25 VPS35L RAB1B SNX27 SNU13 DRG1 TUBB CCAR2 SLC4A4 SERPINB12 KYAT3 IPO9 PABPC1 ARL8A CTSC HMGB2 UAP1L1 RCC2 EIF3D RPL18 OXCT1 AIMP2 CAND2 TOLLIP TSLIG3A TBC1D8B MEAK7 MAT2A MFGE8 SRRT FTL PFAS SRSF9 CRYZ HSPA4L GSTM3 CDK6 EXOSC2 CSPG4 SPC24 EIF3C KNG1 SNRPD3 TPI1 CPB2 GYS1 CSDE1 PAFAH1B2 H2BC12 DDX39B DNAJB1 DNM1L ELP1 VPS4B PSMA1 TUBA1B IAH1 HK1 PTPN23 ACO2 MTA2 KDM1A EDC4 PDIA6 RAB8B WDR18 SLC6A1 FAM120C INPPL1 CCT2 RCOR3 PHYHIPL CAD EIF4H DOCK1 RPL12 RAP2B RAP2A NPM1 RABGGTA CACYBP GTF2I SMARCA4 SLC12A2 SV2A TSR1 PBDC1 PON2 FBLN2 DNAH2 NIT2 TGM3 S100A6 HNRNPF COMMD3 ATP6V1C1 ENO2 NAP1L4 ARL2 RPN1 FSCN1 WDR41 PPIL1 NT5C MTX2 SDCBP RPS10 POR OLA1 RPAP1 ILKAP NAP1L1 KPNA2 ENO3 STX6 IGF2BP2 NCAN ST13 ABCF2 ATP6V1E1 XPNPEP1 GLRX3 SERPINE2 TENM2 ACTN1 LLGL1 SH3PXD2B RAB5A DARS1 CRMP1 KCTD12 SNX4 SMARCC2 CAB39L LAMC1 DHRS7 HBB DECR1 SRSF11 CD82 H2AZ1 MPG NUDT16L1 CAPZA1 TRAPPC4 GALE L3HYPDH RPLP1 PRDX3 CCDC22 MYH10 COX7A2 DSG1 NLGN4X GAP43 ARHGAP1 ARPC1A RPL38 VPS11 VPS29 EXOC3 DTYMK TBC1D9B SENP3 HCFC1 VASN RAB9B TXNRD1 PSMC5 RPL19 PPP2R5E FN3KRP CNDP2 GNAI1 RTCB LCMT1 USP10 SAP18 RTN4 ASNS LASP1 EIF4A2 IDI1 NFIB IGSF8 DNPEP PSMD10 CUTA SRP68 DOCK4 VIM UEVLD MYD88 RPS14 APOA2 PFN2 SHMT1 AHCY TRIP12 GNA11 SLIT2 FARSA RPS11 PTAR1 EZR VAC14 ATP5PO AARS1 NSUN2 ABCE1 RFTN2 STXBP3 POLD1 FEN1 ATP1A2 STAG2 SCFD1 PACSIN2 MTAP LGALS1 DLGAP4 PRKACB PSMA7 HSPD1 MTA1 SARS1 FAM120A KHDRBS1 G3BP2 PLOD1 LMAN2 MARS1 RHEB TAGLN2 ADSL AQR PRDX5 CASK FAT3 DHX36 CDK5RAP3 ERGIC1 MPST ATP1A3 SEC24C ITGA3 EPHB3 SLC16A1 NXF1 SRSF3 PPP1CA SF3B2 FGF2 CALU PIP OAS3 USP5 HTRA1 EIF3B LGALSL RPS8 PLTP ARHGAP17 HNRNPH1 ANXA7 DHX38 GNG7 SRPX HMGB1 DHX29 PDIA3 PGRMC1 VCP PRPF4 KIF5B CSK SLC1A4 PFDN2 HNRNPDL RPL23 MAPK14 CMPK1 EIF2AK2 PTGES3 IDH1 YWHAG RPL28 PRDX4 CMAS PSMD13 PAPOLA SEC31A SUPT5H DLG1 MCM2 TRIM9 ARPC5L AGRN UBASH3B RPA3 PSMC1 ANXA4 CCM2 TOP1 FDFT1 DPP9 GSK3A UAP1 PRKAR2B QDPR NRAS MIF ALDH7A1 PPP2R2D ATP6V1A PCDHGC3 UFL1 HNRNPH3 SNRPD2 NUBP2 CTNNA1 GNB5 G3BP1 SUB1 PFKL SPC25 PRKCA RPL10A PIK3R4 LIN7A AP2A2 DIS3 EXOC6B CARS1 SMCHD1 ADRM1 GNE NANS CORO1C LANCL1 SRM PSMD8 UBE4A BMP1 DNMT1 ELAVL1 SCRN1 CYRIB FUBP3 RAB2A RHOB P4HA1 SMC1A SMC4 PLOD2 SMC3 PPIB BUB3 PRKRA PPP1R7 DPYSL4 ETF1 DCAF7 RPS3A PSMA2 ANXA5 GSTT2 PAPSS1 CUL4A PLXNB2 PES1 PTPRZ1 PRPSAP2 RPL6 APOE ADGRG1 ATG3 AK1 ITGA6 PBRM1 BLVRA RANBP1 P4HB TTYH1 CYRIA IARS2 H1-10 ATAD2 ATP6V1B2 EHD4 PSPH ZNF512 LSM12 PTK7 PNKP HNRNPA3 NR2C2AP SLC2A3 ACADVL RDX NAMPT SPTAN1 GOLGA7 UNC45A TBK1 F3 MTMR1 FASN SMU1 CAP1 ABCF1 NME1 BTAF1 INTS7 HNRNPUL1 FLG2 GIT1 FLII ATP2B3 GNA13 SLIT1 EFL1 GYG1 MSN MTOR RPS24 SEPTIN9 EPM2AIP1 ARF3 FLOT2 XPO5 OSBPL6 PSMD7 EIF3L TYMS LGALS3BP MAP1B MARCKSL1 G6PD DIPK2A PLS3 HUWE1 IVNS1ABP CPNE3 NHLRC2 SNRNP70 FUCA2 VAPA NAT10 GNB1 IMPDH2 MICAL1 GANAB CACNA2D1 PSMB4 ALDH9A1 RPS26 GPC1 GNL3 ANK2 MTREX TAOK1 ALDOA ARHGEF2 HNRNPAB CKAP5 ATP6V0D1 STAT1 RABL6 PSMD3 MSH6 PPA1 ANXA6 MAPK3 TARDBP GNAI2 HLA-C RPS5 YES1 USP24 LMNB1 ATP6V1D BAZ1B VAT1 LDHB PRPS2 PRDX2 HNRNPD CAPN2 GNL1 FNTA CRYL1 SF3B6 PHGDH MSI2 PGLS TRIO CTNNB1 AHSG ADAM10 HNRNPK DHX57 POLR2A NAXE RPL26 SRP54 PGK1 DDX6 ARHGEF7 LRRC4B STK3 BROX COMMD1 BZW2 FXR1 EIF5A TOP2A PRKAR1A COPA WASHC4 BTBD17 SMS MAPRE1 EIF4A1 SLC1A3 TOP1MT MYL6 EPHA4 EIF2S1 THUMPD3 NCAPD2 CYB5R3 SACS ACTG1 SH3GL1 TRMT112 GLIPR2 AP1M1 SEPTIN5 ALDH16A1 XPO4 TNPO2 PRPF19 GBP1 JAM2 FREM2 SOD1 FARP1 RBBP4 PANK4 TMED4 MAGED1 ACOT7 CPNE1 DDAH1 PRDX6 ITGB8 NCKAP1 RPL8 IMPA1 TF ARMC8 SNX17 PRMT1 CPVL CLUH RPRD1B CCT6A PRPF8 RTRAF PSMD11 NONO PRPF31 MAT2B MYO9B VPS26B RPL36 EEF1D MAPK10 SNX1 EXOC1 NCAPG UMPS RAB21 GPC6 DCPS YARS1 MYBBP1A HADH IFIT5 SLC6A11 EXOSC4 HSPH1 NUDT1 EFTUD2 GPS1 EPB41L3 LMNA TNC CRIP2 GNAS BCHE PRPS1 CCNK CRNKL1 SRP72 FETUB ITGAV NUDT5 GTPBP4 PCBP1 PCDH7 KYAT1 EIF2B1 YWHAH SF3B3 CADM4 BASP1 AMPD2 NUP93 UFC1 ULK3 COMMD9 SLC1A5 SNRNP40 ACACA GORASP2 CHST12 MGLL RPS17 DCLK2 NUTF2 CSNK1A1 ACTA1 TUBB2A VBP1 RANBP6 ARL3 UBA6 CBX3 CDK1 SUGP2 PSAT1 NIT1 VAMP2 RNPEP ATIC CDC42 TRRAP AP3B1 YWHAB LGALS3 SGTA RPS27 CARMIL1 RBMX BLMH VPS37C TEX10 INPP4A TKFC RPS9 GPI PTPN11 NBEA RPS27L SIPA1L2 STAT2 PGLYRP2 DPYSL2 CDK11B DPP6 RAB8A ARPC2 ENO1 ABHD10 CFAP20 EIF2B4 DNAJC13 OGA COPS3 RIC8A GMPPB TPP2 FBXO21 QARS1 RHOA ETFB NCSTN RAB43 NCAM2 FLOT1 FRYL TTYH3 WDFY1 SEC24B NME2 CD63 RUVBL2 KPNA6 CNP SMARCD1 CAND1 PRPF6 AKR1C3 NSF PRDX1 EIF3H TWF2 RRP9 CUL2 SLC44A1 ANXA1 RUFY3 REV3L HNRNPU KHSRP ARL6IP5 IPO4 ANGPTL2 RPS3 RRAGD CCT5 SERPINH1 XRN2 WDR1 PPME1 USP39 AP1B1 HNRNPA2B1 A1BG INTS5 MDH1 RAB6D DDX1 MYH9 M6PR COLGALT1 GPRC5B TUBB4A CNOT1 DHX9 ACOT13 CAPZA2 CORO1B NDRG2 NRP2 ADA PAICS FKBP3 MACROH2A1 PSMC3 RFC4 PSMA5 CSE1L RPS15A PIP4K2C PSMA4 RPS6 ME2 ADH5 PYGM TUBB4B LAP3 ATP5F1B RRM2B LAMP2 RNH1 COPB2 DNM3 NPC1 EPHA2 CMBL SF3A3 UROD NLGN3 PPID DOCK10 RPL7 CELSR2 SKIC8 GNAI3 USO1 SRSF4 HRAS CYFIP2 NCBP1 HSPA8 ILF3 CA14 VPS45 AHSA1 BDH2 GNG4 VPS35 SMC2 ASCC2 SMARCA1 STX12 LIPA WDR26 CFL1 CCNY ROCK1 RPS18 PSPC1 COPB1 SPTBN4 PTPRF HSD17B4 SAFB PSME2 LSM7 GNB2 RAP1A MARK2 MXRA7 SRI CDC42BPA CALR ARF6 SUPT16H PMM2 ABRAXAS2 CIAO2B MYO1B AP3D1 DNM1 ORM1 ARHGAP12 MCM7 TLN1 NAA15 CBX5 DDB1 RTN1 PCID2 EIF4G1 RAB6B LRRC47 XPOT RRM1 SEC13 S100B SYNJ1 SAT2 LSS SBF2 GRWD1 HEXB POLR2E IFI16 THBS4 USP47 RAB11A HNRNPC THOC2 CARHSP1 MACF1 RPL32 LRP1 PPP2CA RAB35 PSMA6 KIF5A VPS28 RAB13 CAPZB VPS52 FERMT2 TMSB10 DDX17 DCD ABR RPL4 DRG2 ELOB EIF3A DCAF1 RPP30 LAMA5 GMPS RB1 ATP2B1 SURF4 SCAMP3 CPNE2 PFKM MEMO1 TUBB2B IQGAP2 SCCPDH SERPINA1 TXN CUL3 SF3A1 SEMA3E GC ETFA RPL22 UBE2O PSMB2 CD151 SERPING1 OGT CD81 UBR5 NOP58 YKT6 AMBP SLC39A10 GSK3B TSPAN7 EIF2A RO60 FHL1 APRT ITIH4 GDI2 PPP1CC EIF3F PCYT2 ATP2A2 C1RL ITPA HIP1 RRAGA AKR7A2 PHIP MAP1S NCAPH CD99 COG8 DYNC1LI2 XPO7 INTS3 EPB41L2 RALA ARPC3 EIF3M PIPOX DCLK1 RNF213 DDX18 PTPRE H1-5 RPL27 EEF2 ESD PGAM1 RAB11B HSPA4 UBE2L3 LIG3 RPL29 DDX23 GTPBP1 ABCF3 RPL36A SULF2 NMT1 PTK2B CHST11 ITGB1 DYNC1I2 RBBP7 FLNA UGDH DDX5 CAB39 ADGRE5 HSP90AA1 UBA3 NTPCR COPS7B ARPC4 TFRC PPP2R1A PRKAG1 POGZ RPL3 COPS2 NGEF TIPRL IDE ANKMY2 HSPA9 ANGPTL1 SH3BP4 SMARCD3 TCP1 COPE AP2B1 FYN BLVRB PGM1 U2SURP LDLR SCRIB SART3 SEPTIN7 NUCLEOLIN RFTN1 UBA1 CAPNS1 PGK2 NRP1 ACO1 PRKAA1 ARCN1 CLIC4 AFG2B HNRNPLL ABAT MCTS1 ABI2 MVD STRN STIP1 RPL15 THRAP3 WASL NPLOC4 TIAL1 RPS13 CTPS1 HRNR LSAMP S100A9 CCDC80 NIBAN1 PGRMC2 ADK RPL5 MVB12B PWP2 RPA2 TSG101 PPP1CB UBA2 GGH CASP14 UBE2N GSTM2 PLCG1 DCTN4 PPIA HMGCS1 DIP2B GPM6A TTLL12 COPS5 CPSF3 USP14 NT5C2 SEC23A GET4 DERA EGFR RP2 COASY MYL11 RPL21 PTBP1 CD99L2 DCK HDAC2 STAM2 PODXL SNX3 CS SFPQ VAV2 SKIC3 CLU MTR HINT1 WASHC5 LRBA MBD3 EIF5 HLA-B NCALD TWF1 SORT1 NPEPPS ACTR1B PCBP2 U2AF2 KIF21A CTNNA2 COMMD2 AZGP1 PCNA KIF2A EIF4E SBDS NAGK ACLY METRNL LRRC40 CPSF2 SRSF10 PTPA HNRNPA1 RTCA LPL PDIA4 LRRC59 PHKB CD9 PAFAH1B1 IQGAP1 DIP2C CCT8 NES HNRNPM LTN1 NAE1 RECQL SOS1 PLXNA4 GDF15 SLK COPG2 PFN1 NUDCD1 HIP1R EXOC2 NF1 SRSF1 YWHAZ PSME1 PPP5C ATP6V1H AFM ASAP1 ATL3 BRK1 HDAC1 RPL14 MAPRE2 BZW1 YWHAE AKR1A1 SNX6 EIF1 PRKAR2A PEF1 FABP5 GART AGL PREX1 VPS53 OSBPL3 NOL9 TUBB3 GFPT1 PDS5A SPIRE1 LSM2 CCT4 CUL5 CORO2B ACP1 TXNL1 RPL17 PCDH10 RAB2B ARHGAP35 SAMD9L PSMD5 PTPRA PPIH CELF2 PRCP PPP3R1 SERPINA7 LSM4 CPSF6 PLEC MDH2 RHOG CDH2 PABPN1 CHD4 HLA-A EGLN1 TARS1 PSME3 CD47 CTR9 ECPAS GMPPA TTC38 DKC1 MRI1 MRC2 PHKA1 IQGAP3 METAP2 TUBB6 ALDOC CYFIP1 MMP14 DNM2 NAA10 PFKP MAP2K2 RUVBL1 CALM1 GRHPR BCAN DDX3X MAP2K1 USP7 GDI1 BAG6 SRR GOLPH3 PREP MLH1 YWHAQ FMNL2 B2M ACTR1A TRA2B ROCK2 UBE2M MTHFD1 PXDN HSPB1 SSR1 EIF2S2 LAMB2 ARPC1B ERH RFC5 TOP2B TSPAN14 HBS1L AHCYL1 ABI1 ENAH BCCIP TPM4 TRIP13 TNPO1 RALB EPHX1 PEA15 HNRNPA0 DCTN1 CDK2 ACTR2 KPNB1 RPL10 DGKZ GFAP CTNND1 EIF1AY EPB41L5 XRCC5 DOCK7 CAMK2D RPSA PRMT5 SEC23B PAFAH1B3 DCAF8 HTT LUC7L2 NOP2 NOTCH1 PDCD6 RAB4A MAGOHB SNRPA1 PDS5B SMARCE1 FNTB CPSF1 RBM39 AIDA RBM4 PKP1 FIBIN SEH1L PDCD6IP RRP12 GLUD1 BCAP31 ACAT2 ARHGDIA PARP1 AP1G1 UTP4 EXOC4 RPTOR KARS1 CHD2 IPO11 DNPH1 SNX8 PTPN12 PIKFYVE LYPLA2 RPL13A FABP7 NQO1 SARM1 GBE1 UCHL1 PSMC6 GLO1 CDC42BPB GNG12 OTUB1 DDX50 MON2 KLC2 RARS1 TNIK MARK1 NCBP2 RBM25 GLUL SLC39A6 LAMP1 PRKACA RPLP2 MSH2 PHPT1 NELFCD CCDC93 MTPN OSGEP ALCAM MARCKS PDXK RPS7 SRSF7 TUBGCP3 GET3 RPL24 ACTBL2 NOP56 EEF1E1 TBCD HSP90AB1 FN1 HPRT1 ATXN10 TALDO1 DSC1 AP3M1 GPX4 BCAT1 PRPSAP1 ENDOD1 RAC1 SF3B1 KPNA1 STMN1 PYGL NECTIN2 SEPTIN2 MTTP DNAJA2 HNRNPL DOP1B SCYL1 EIF4E2 ACTR10 SYMPK CORO7 PPA2 THOC6 RAB3GAP1 ORM2 USP9X SEC22B CHI3L1 HP PPP2R2A UBE3C LRP8 GPX1 BRIX1 SNRPE CUL1 RPS2 EIF3J PSMC4 EIF2S3 DCXR LYPLAL1 TKT SORL1 TLN2 NUP155 DSTN NIBAN2 SSRP1 CSTA APMAP CBR1 ARFIP1 PPP3CA DPYSL5 VLDLR SNTB1 DCTN2 STRAP LNPK EPRS1 VPS16 ZC3HAV1 CTSB PCYOX1 CLIC1 DPYSL3 CANX CAP2 TMX1 RPL11 RPL13 FBXL18 RPL30 NPTN SLFN11 AKR1B1 NELFB IGF2R POTEE RAP1B RPLP0 MATR3 H2AX PPP2R5D CTPS2 EIF4G2 PLAA ARF5 EEF1G STAM H1-3 PPP2CB RAB9A H2BC26 VPS25 SETD3 PRKDC MAP2 PSMD14 POLR2B NARS1 STX8 TMED2 EML4 ACTR3 DNAAF10 EEF1A1 SCAMP1 TUBG1 HSPA5 AK3 RANGAP1 LAMTOR1 ALDH1L1 IPO5 EIF3K SEPTIN10 MAP2K4 RAB6A SLC3A2 STXBP1 JUP RAB14 GLB1 MED4 ELMO2 NDUFV1 CBR3 MVP SYT11 RTL8C RACK1 WNK1 ATG9A UBR4 RAN RAP1GDS1 RAB5B ATP1B3 CLTA H2AC21 SH3GLB1 C2 GNB4 ACAT1 UPF1 HNRNPR MAPRE3 OXSR1 BSG GALK1 SCARB2 RPS4X IARS1 GSTM1 MCM6 HGS FANCI GARS1 EHD2 WDR77 DDX20 FKBP5 RING1 SNX5 PKM EIF3I NCAM1 KLC1 ADGRL3 EHD1 FAS HP1BP3 SEPTIN8 ARHGEF6 TXNIP COPS6 CSPG5 CHID1 SHMT2 UBE2G2 RPS27A PACS1 GNG2 A2M HAT1 THOC5 VPS51 CFL2 PARK7 RPL31 DDAH2 FARSB VPS50 CLTC RAB3GAP2 MMS19 NUMA1 TMED9 GTF3C4 UHRF1 EPHB2 CSTB PEBP1 CHST14 AP3S1 GSTO1 RHOC SAR1B DBNL VARS1 SNX2 IRF2BPL TSLIG3B RAB4B RPL35A PPP2R5A ASAP2 STK39 COPG1 ALB HPX DDX21 DHX30 RPS19 ARF4 UBE2L6 GMFB NT5E DHX15 CTSD HSPA1B ILF2 PTGFRN CLASP1 SND1 AASDHPPT RPS20 PBXIP1 SKP1 WASF2 ATP2B4 THYN1 PGM3 RAB7A CORO1A RTN3 ITGB5 IST1 TMED10 FKBP4 PRP4K NAPA DHFR DDX39A DDX46 DNAJA1 DBN1 GSTP1 MCM4 AP2M1 PSMB1 CALCRL ATP1B1 THY1 STK24 TRA2A SNRPD1 PSMC2 MAP1A COPS4 TUBGCP2 SAR1A SMARCA5 SSB PRPF40A RPS16 PSMA3 CCT7 DYNLT1 AP2S1 RPA1 SNRNP200 RGS6 TUBA1A CAPN1 ASMTL SYNCRIP EXOC5 NRBP1 RALY GPC4 PAXBP1 MYEF2 ACTB CRISPLD1 DDT DYNC1LI1 IDH2 DPH5 PSMD6 PABPC4 NUDT21 AGT GCN1 MYO5A RPS23 HDAC6 SSBP1 CTBP2 VTA1 LFNG ADSS2 TIGAR ATP5F1A SPATS2L PYGB DDX19B LARS1 DNAJB11 DYNC1H1 RAB10 SF3A2 ASCC3 SKIC2 RAB1A EXOSC6 FTH1 PSMD4 DSP EXOC7 STX4 RAB18 CDKN2AIP CD276 COPS8 ADAR RAB12 RPL34 PLCB3 TPM3 ARVCF XRCC6 GAPDH EXOC8 FN3K IGF2BP3 PSMD1 HSDL2 PA2G4 KDM3B PGD DNAAF5 LYPLA1 HNRNPUL2 PLPBP CKB PPP4C PPAT FBL

Column: JEV2-14-e70188-s002.xlsx-Sheet2-Gene_Targets
Genes (12): ATM XRCC4 RAD51 NDUFA6 NDUFS6 CDKN1A NDUFB2 NDUFA12 BRCA1 RAD50 MT-ND6 ATR
